Source: Rummagene, which extracts columns of genes from supplementary tables. Genes are given as human symbols even where the study used another organism, and not in the table's order.

Genes (32): ABCC11, ATM, BRCA2, BRIX1, CASP5, CFHR5, CHEK2, CLHC1, CXCL6, DNMT3A, EPS8L1, FETUB, FILIP1, FTMT, IGSF22, MCAT, NOD2, PPEF2, PRMT7, PTCHD3, SERPINI2, SLAMF6, SLC60A2, SMARCD2, TAOK1, TMPRSS15, TNFAIP6, VPS13B, WRN, ZIM2, ZNF451, ZNF582
Column: v1.xml-Table_2-Gene

Paper: PMC3781770
